Gene lists read by software from the paper's tables and supplementary files (Rummagene). Names were converted to human gene symbols, whatever the organism studied; row order is not kept.

Genes (6): IL10 CXCL10 IL6R IL5 IL11 IL6
Column: 11_2025_Article_2032.nxml-Table_1-Unnamed_0

Genes (7): IL11 IL1RN CXCL10 IL5 IL6 CCL2 IL10
Column: 11_2025_2032_MOESM1_ESM.docx-0-Hours_post_admission

Paper: PMC12041034
